Source: Rummagene, which extracts columns of genes from supplementary tables. Genes are given as human symbols even where the study used another organism, and not in the table's order.

Genes (136): ADARB2, ANGPTL1, ARID3B, ARID3C, ATP6V0E1, BPIFA3, C1D, C1QA, CACNB1, CAMK1G, CCDC77, CDC14A, CDC42SE2, CEBPZ, CHAF1B, CLCA2, CLDN19, CLEC3A, CNST, COA6, CPNE5, CTNNB1, DCBLD1, DCDC2C, DDX11, EDF1, ELOVL2, EMB, ETFB, FAM228A, FARP2, FHOD1, GATAD1, GMPR, GNL3, GRIK5, GRIN2C, GTSF1L, GUCA1A, HAGHL, HBM, HBZ, HDAC4, HDGFL1, HINT1, HIP1, HJV, HSF5, ID4, IRAG1, ITGB2, ITGB6, JMJD8, KIF23, KRIT1, KRT10, LCMT2, LFNG, LHX4, LIF, LMOD3, LPIN3, LRRIQ4, MAB21L4, MAL, MAPK9, MAPRE3, MAX, MED6, MED9, METRNL, MFAP5, MLH3, MROH2B, MSH2, MTR, NAT9, NLRC3, NLRC4, OAZ3, OR10J1, OR52K1, PACSIN1, PAG1, PCGF3, PDE6A, PER1, PIGH, PITPNM1, PLEKHG3, PPEF2, PPP2R2C, PSPH, PTGER1, RAD9A, RGS17, RGS8, RIMBP2, RNF144A, RPS21, RPS6, SCN2A, SDCBP2, SH3TC2, SLC17A7, SLC29A4, SLC7A1, SMARCD3, SOAT2, SPACA1, SPATA24, SRSF2, SSH3, STAMBPL1, SYNPR, SYTL3, TADA3, TELO2, TEX19, TEX44, TIMELESS, TNFRSF1A, TNFRSF9, TPRG1L, TRIM29, TRIM3, TRPV5, UBE2O, UNC119B, VIPAS39, WDR82, XAF1, ZBTB12, ZNF445, ZNF527, ZNF605
Column: 41598_2017_10648_MOESM1_ESM.xls-Table_S4-Unnamed_8
Caption: pig genome (Sscrofa10.2), resulting in approximately 9.25 × 107 mapped reads per sample (Table **S1**)  Additional file 1

Genes (165): ADARB2, AHSA1, ANGPTL1, ARID3B, ARID3C, ATP5PD, ATP6V0E1, ATP8A2, BPIFA3, C1D, C1QA, CACNB1, CAMK1G, CCDC77, CDC14A, CDC42SE2, CEBPZ, CHAF1B, CLCA2, CLDN19, CLEC3A, CNST, COA6, CPNE5, CRYGD, CTNNB1, CYP2J2, DCBLD1, DCDC2C, DDX11, EDF1, ELOVL2, EMB, ETFB, FAM228A, FARP2, FHOD1, GATAD1, GMPR, GNL3, GRIK5, GRIN2C, GTSF1L, GUCA1A, HAGHL, HBM, HBZ, HDAC4, HDGFL1, HINT1, HIP1, HJV, HPF1, HSF5, HUNK, ID4, IFITM1, INTS7, IRAG1, ITGB2, ITGB6, JMJD8, KDM5A, KIF23, KRIT1, KRT10, LCMT2, LFNG, LHX4, LIF, LMOD3, LPIN3, LRRCC1, LRRIQ4, MAB21L4, MAL, MAPK9, MAPRE3, MAX, MED6, MED9, METRNL, MFAP5, MIPEP, MISP3, MLH3, MROH2B, MSH2, MTR, NADSYN1, NAT9, NLRC3, NLRC4, OAZ3, OR10T2, OR52K1, OR6C6, OR6C75, OXNAD1, PACSIN1, PAG1, PCGF3, PDE6A, PDZD7, PER1, PGAP1, PHF10, PIGH, PITPNM1, PLA2G7, PLEKHG3, PPEF2, PPP2R2C, PSPH, PTGER1, RAD9A, RGS17, RGS8, RIMBP2, RNASEH2C, RNF144A, RPL31, RPS21, RPS6, SDCBP2, SH3TC2, SHANK2, SIPA1L3, SKIC3, SLC17A7, SLC29A4, SLC7A1, SMARCD3, SOAT2, SOS1, SPACA1, SPAG1, SPATA24, SRSF2, SSH3, STAMBPL1, SYNPR, SYTL3, TADA3, TELO2, TEX19, TEX44, TIMELESS, TNFRSF1A, TNFRSF9, TPRG1L, TRIM29, TRIM3, TRPV5, UBE2O, UNC119B, VIPAS39, WDR59, WDR82, XAF1, ZBTB12, ZNF445, ZNF527, ZNF605, ZNF821
Column: 41598_2017_10648_MOESM1_ESM.xls-Table_S4-Unnamed_9
Caption: pig genome (Sscrofa10.2), resulting in approximately 9.25 × 107 mapped reads per sample (Table **S1**)  Additional file 1

Genes (162): ADARB2, AHSA1, ANGPTL1, ARID3B, ARID3C, ATP5PD, ATP6V0E1, ATP8A2, BPIFA3, C1D, C1QA, CACNB1, CAMK1G, CCDC77, CDC14A, CDC42SE2, CEBPZ, CHAF1B, CLCA2, CLDN19, CLEC3A, CNST, COA6, CPNE5, CRYGD, CTNNB1, CYP2J2, DCBLD1, DCDC2C, DDX11, EDF1, ELOVL2, EMB, ETFB, FAM228A, FARP2, FHOD1, GATAD1, GMPR, GNL3, GRIK5, GRIN2C, GTSF1L, GUCA1A, HAGHL, HBM, HBZ, HDAC4, HDGFL1, HINT1, HIP1, HJV, HPF1, HSF5, HUNK, ID4, IFITM1, INTS7, IRAG1, ITGB2, ITGB6, JMJD8, KDM5A, KIF23, KRIT1, KRT10, LCMT2, LFNG, LHX4, LIF, LMOD3, LPIN3, LRRCC1, LRRIQ4, MAB21L4, MAL, MAPK9, MAPRE3, MAX, MED6, MED9, METRNL, MFAP5, MIPEP, MLH3, MROH2B, MSH2, MTR, NADSYN1, NAT9, NLRC3, NLRC4, OAZ3, OR10T2, OR52K1, OR6C6, OR6C75, PACSIN1, PAG1, PCGF3, PDE6A, PDZD7, PER1, PGAP1, PHF10, PIGH, PITPNM1, PLA2G7, PLEKHG3, PPEF2, PPP2R2C, PSPH, PTGER1, RAD9A, RGS17, RGS8, RIMBP2, RNF144A, RPL31, RPS21, RPS6, SDCBP2, SH3TC2, SHANK2, SIPA1L3, SKIC3, SLC17A7, SLC29A4, SLC7A1, SMARCD3, SOAT2, SOS1, SPACA1, SPAG1, SPATA24, SRSF2, SSH3, STAMBPL1, SYNPR, SYTL3, TADA3, TELO2, TEX19, TEX44, TIMELESS, TNFRSF1A, TNFRSF9, TPRG1L, TRIM29, TRIM3, TRPV5, UBE2O, UNC119B, VIPAS39, WDR59, WDR82, XAF1, ZBTB12, ZNF445, ZNF527, ZNF605, ZNF821
Column: 41598_2017_10648_MOESM1_ESM.xls-Table_S4-Unnamed_10
Caption: pig genome (Sscrofa10.2), resulting in approximately 9.25 × 107 mapped reads per sample (Table **S1**)  Additional file 1

Genes (1393): AADACL4, AASS, ABCA13, ABCA4, ABCB11, ABCB8, ABCC1, ABCC2, ABCC5, ABCC8, ABCG1, ABL1, ABLIM1, ABLIM2, ABLIM3, ABRAXAS2, ABTB3, ACADM, ACAT1, ACBD6, ACCS, ACOT7, ACOT8, ACOX3, ACP3, ACSF3, ACSM4, ACSM5, ACSS3, ACTL6B, ACTR1B, ACTR5, ACTR8, ACVR1B, ADAM12, ADAM19, ADAMTS14, ADAMTS16, ADAMTS20, ADAMTS4, ADAMTS8, ADAMTSL2, ADAMTSL4, ADAP2, ADCY1, ADCY5, ADGRD2, ADGRF5, ADGRL1, AEBP1, AFAP1L1, AFAP1L2, AFDN, AFF3, AGAP1, AGPAT4, AGXT2, AK5, AKR1B1, ALDH1L2, ALDH7A1, ALG12, ALOX12, ALPK2, AMBN, AMBRA1, AMDHD1, AMFR, AMOTL1, ANAPC10, ANGPT4, ANGPTL1, ANGPTL5, ANK2, ANKFN1, ANKFY1, ANKHD1, ANKMY1, ANKRD11, ANKRD13D, ANKRD44, ANKRD46, ANKRD54, ANKS1A, ANO10, ANTKMT, ANTXR1, ANXA8, AP1B1, AP2A1, AP2A2, AP3S2, APBA2, APBB1, APBB2, APIP, APLP2, APP, ARAP2, ARFGEF2, ARHGAP24, ARHGAP25, ARHGAP26, ARHGAP32, ARID3A, ARID4A, ARMC2, ARPP21, ARSG, ASB18, ASB4, ASXL1, ATF7IP, ATG4C, ATM, ATP13A5, ATP1B2, ATP2C1, ATP6V1C1, ATP6V1D, ATP9A, ATRN, ATRNL1, ATXN1, AUP1, AUTS2, AZI2, B4GALT6, BACH2, BAHCC1, BAIAP2L1, BANF2, BANP, BAZ1B, BCAR1, BCAS1, BCL2L13, BFAR, BICC1, BIRC6, BMP1, BMP5, BMP6, BNIP5, BPIFA3, BPIFC, BRAF, BRD4, BSPH1, BTBD10, BTBD9, BTC, BUD23, C10orf90, C19orf44, C1QA, C1QL1, C1orf141, C1orf21, C2, C2orf76, C2orf78, C3, C8A, CA6, CABLES1, CABLES2, CABP5, CABYR, CACFD1, CACHD1, CACNA1D, CACNA1I, CADPS2, CAMK1G, CAMK2D, CAMSAP1, CAMSAP2, CAPN9, CAPSL, CAPZB, CAT, CATSPERB, CATSPERD, CBFA2T3, CC2D2A, CCDC146, CCDC198, CCDC30, CCDC34, CCDC38, CCDC57, CCDC6, CCDC77, CCDC80, CCDC81, CCDC83, CCDC88A, CCNI, CCNJL, CCNK, CD1D, CD1E, CD244, CD300LB, CD34, CD44, CD46, CD5, CD6, CD86, CDC14A, CDC42BPA, CDC42BPB, CDC42SE2, CDH11, CDH4, CDH6, CDK10, CDK15, CDK2AP2, CDK6, CDK8, CDKAL1, CDT1, CEACAM20, CELF2, CENPF, CENPP, CEP131, CEP192, CEP295, CEP63, CEP89, CEPT1, CERS4, CERT1, CFAP20, CFAP299, CFAP57, CHAF1A, CHAF1B, CHCHD3, CHD2, CHD4, CHD7, CHIA, CHIC2, CHIT1, CHKA, CHLSN, CHMP4B, CHRAC1, CHRNB1, CHST11, CHST13, CHST15, CHTOP, CIB4, CISD2, CLASP2, CLCA2, CLDN19, CLDND2, CLEC12A, CLIP2, CLMN, CLPTM1, CLSTN2, CNGB1, CNNM2, CNTNAP5, CNTROB, COG2, COG7, COL14A1, COL18A1, COL19A1, COL27A1, COL5A1, COL6A3, COL9A1, COLEC11, COLGALT1, COMMD10, COPZ2, COQ9, CORIN, CPA6, CPB2, CPEB2, CPEB3, CPED1, CPNE8, CRACDL, CRAT, CRB1, CRISP2, CRISPLD2, CRY1, CRYBB2, CSGALNACT1, CSMD2, CSNK2A2, CSPP1, CSRP3, CST9L, CTBP2, CTIF, CTNS, CTSA, CTU1, CUL4A, CXCL2, CYB5R3, CYLD, CYP26B1, CYP7A1, CYTH1, DAO, DAPK2, DBH, DCAF10, DCAF7, DCDC2, DCDC2C, DCHS2, DCP1A, DCTN1, DCUN1D4, DDAH1, DDB1, DDX31, DENND1A, DENND2A, DENR, DEPDC1B, DEPDC5, DGKD, DGKH, DGKZ, DIS3L2, DIXDC1, DMBT1, DNAAF11, DNAJC10, DNAJC13, DOCK3, DOCK5, DOCK8, DOCK9, DOP1A, DOP1B, DPP6, DPP8, DPY19L4, DPYD, DPYS, DPYSL5, DRAM1, DRC7, DRC8, DROSHA, DST, DTNB, DTNBP1, DTX1, DTX4, DUSP10, DZIP3, EBI3, ECEL1, EDEM3, EDRF1, EEIG1, EFCAB11, EGFLAM, EGLN3, EHD4, EI24, EIF2D, EIF3H, EIF3I, EIF4G1, EIF4H, EIPR1, ELAC2, ELF1, ELFN1, ELMO1, ELMO2, ELOVL7, ENOX1, ENPEP, ENPP2, ENTPD4, EPB41, EPB41L1, EPHB3, EPHB6, EPS15, EPS15L1, EPYC, ERAP1, ERCC4, ERCC6L2, ERCC8, ERGIC1, ERLIN2, ESRRB, ESRRG, ETV6, ETV7, EXD3, EXOC2, EXOC5, EXOC7, EXT1, EXTL3, EYA2, F11R, FAAP100, FADS2, FAM114A1, FAM117B, FAM120A, FAM135B, FAM13B, FAM162A, FAM178B, FAM193A, FAM193B, FAM3C, FAM76B, FAM91A1, FANCA, FAR1, FARP2, FAS, FASN, FAT1, FAT3, FBH1, FBRSL1, FBXO11, FBXO38, FBXO42, FBXO43, FCHSD2, FCRL3, FGD4, FGF14, FGF3, FGFR2, FHIP1B, FHIP2B, FILIP1, FLACC1, FLOT1, FLT3, FMNL2, FMO4, FN3KRP, FNDC7, FOXK1, FOXK2, FOXN3, FOXO1, FOXP1, FRAS1, FREM2, FRMD4B, FRMPD1, FRMPD2, FUZ, FXR1, FYN, FZD4, GAB1, GABRP, GAD2, GAK, GALNT10, GALNT11, GALNT18, GALNT2, GALNT5, GALNT8, GAREM2, GARRE1, GATA4, GATAD1, GCLC, GDAP2, GEMIN5, GFM2, GFRA1, GFRA3, GIPC2, GLG1, GLIPR1L2, GLRX5, GLS, GMDS, GNAS, GOLGA4, GOLGB1, GPA33, GPR158, GPR83, GPRC5B, GRAMD1A, GRB10, GRB2, GREB1L, GRHL3, GRIA1, GRIK2, GRIK5, GRIP1, GRK5, GRK7, GRM7, GRM8, GSDMC, GSK3B, GTF3C1, GTF3C5, GTSE1, GTSF1L, GUCY1A2, GUSB, H3-3B, HACE1, HACL2, HADHA, HAL, HAT1, HBZ, HDAC4, HERC3, HEY2, HGSNAT, HHIP, HHIPL1, HINT3, HIRA, HJV, HK1, HLCS, HLTF, HLX, HMCES, HMGCLL1, HMGCS2, HMOX2, HOMER2, HOXB3, HROB, HSD17B3, HSF5, HTRA3, ICAM1, IDO1, IFIT1, IFT122, IFT140, IFT56, IGF1R, IGF2BP2, IGF2R, IGHMBP2, IGSF11, IL12B, IL15, IL16, IL17F, IL17RA, IL20RA, IL33, IL4R, ILRUN, INA, INO80D, INPP5D, INSIG1, INSYN1, INTS13, INTS4, INTS8, INVS, IPO7, IQCB1, IQGAP3, ISLR, ISM2, ITGB6, ITGBL1, JAG1, JAKMIP1, JAKMIP3, JARID2, JCAD, JMY, JPH3, KALRN, KASH5, KAT5, KCNB1, KCNH6, KCNJ10, KCNK1, KCNN2, KCNQ5, KCNV2, KCTD1, KCTD20, KDM7A, KIAA0753, KIAA1549, KIAA1549L, KIF1A, KIF1B, KIF21A, KIF21B, KIF24, KIF26B, KIF5C, KIFC3, KIRREL1, KLHL14, KLHL20, KMO, KMT2D, KRIT1, KRT10, KRT14, KRTCAP2, KSR2, KYAT3, LAMB3, LAMC1, LAMTOR3, LARP4, LCN10, LCN2, LCORL, LDLRAD3, LEMD1, LENG8, LETM1, LHFPL5, LHX2, LIFR, LIN7A, LIPA, LIX1L, LMAN1, LMLN, LMO1, LMOD3, LMTK1, LMTK2, LMTK3, LNX1, LPCAT1, LPCAT2, LRCH1, LRCH3, LRFN2, LRIG1, LRP1, LRP3, LRP4, LRP6, LRP8, LRRC20, LRRC63, LRRC75A, LRRIQ3, LRRIQ4, LSG1, LTA4H, LTBP2, LTF, LUC7L, LYPD8, LZTS2, MACC1, MACF1, MACROD1, MACROH2A1, MAML3, MAN1A1, MAN1A2, MAN2A1, MAP1B, MAP2, MAP3K5, MAPDA, MAPK10, MAPK14, MAPK4, MAPK8IP1, MAPK8IP3, MAPK9, MARCHF6, MARCHF7, MAST2, MBNL2, MCM4, MCMBP, MCMDC2, MCOLN1, MDGA1, MDGA2, MEGF10, MELK, MEP1B, MESD, METAP1, METTL24, MFSD11, MGMT, MGRN1, MIA3, MIB1, MICU1, MIER3, MINDY3, MINK1, MIP, MKNK1, MLH3, MLLT10, MLLT3, MMAA, MMP15, MND1, MNDA, MOBP, MOGAT1, MOXD1, MPHOSPH8, MPO, MPP7, MPZL1, MRC1, MRC2, MRE11, MROH2B, MRPL42, MRPL49, MRPS28, MRS2, MSH2, MSH3, MSH4, MSI2, MT3, MTCL2, MTF2, MTMR10, MTMR2, MTOR, MTREX, MTTP, MTX2, MUC16, MUSK, MUTYH, MX1, MYCBP2, MYH7B, MYMK, MYO10, MYO18B, MYO1B, MYO1F, MYO1H, MYO6, MYO7A, MYOM1, MYOT, MYOZ1, N4BP2, NAAA, NARF, NAT9, NCAM1, NCKAP5L, NCOA1, NDUFAF7, NEBL, NECAB3, NECTIN1, NEIL1, NEK1, NEK2, NEK9, NELFA, NF1, NFAT5, NFATC1, NFATC2, NFATC4, NFIB, NFIL3, NFXL1, NGFR, NHEJ1, NHSL3, NIBAN1, NIN, NINL, NIPAL2, NLGN2, NLRC3, NLRC4, NME6, NMT2, NOS1, NPAS2, NPAS3, NPAT, NPHP1, NPRL3, NR6A1, NRXN2, NSD2, NSL1, NTMT2, NUB1, NUP210, NUP214, OAF, OAS2, OAT, OLFML2A, OPA1, OPRK1, OR52K1, OSBPL10, OSBPL1A, OSBPL3, OTOGL, OTUD6B, OXCT1, PAAF1, PACC1, PACRGL, PACS1, PACSIN1, PAK4, PAM, PAN3, PAPPA, PAPPA2, PARN, PARP8, PARPBP, PARVB, PASK, PAX2, PAX4, PAX5, PCMT1, PCNX4, PCYOX1L, PDE4DIP, PDE5A, PDE6A, PDGFRB, PDHB, PDIA5, PDILT, PDLIM5, PDZD2, PDZRN4, PEBP4, PELI2, PEX11G, PEX14, PEX6, PEX7, PFKFB4, PGM2L1, PHACTR2, PHC3, PHF14, PHF20L1, PHF21B, PI4K2A, PIANP, PIGL, PIGN, PIP4K2A, PITPNM1, PKD1, PKIA, PLA2G4A, PLA2R1, PLAAT5, PLAT, PLAU, PLCH1, PLD1, PLOD2, PLPP1, PLPP4, PLS1, PMS2, PNKP, POGZ, POLD1, POPDC2, PPIH, PPL, PPP1R12A, PPP1R12C, PPP1R16B, PPP1R21, PPP1R42, PPP2R5C, PPRC1, PPTC7, PRCC, PRDM10, PRDM15, PRDM16, PREX2, PRKAA2, PRKACA, PRKCA, PRKCE, PRKCQ, PRKCSH, PRKCZ, PRKD3, PRKG1, PRKG2, PRKN, PRODH2, PROSER2, PRR14L, PRR5, PRR5L, PRRT2, PRSS12, PRSS8, PRUNE2, PSMB7, PSPH, PSTPIP1, PTCH1, PTDSS1, PTGER3, PTPN13, PTPN18, PTPN9, PTPRJ, PTPRK, PTPRM, PUM2, QTGAL, QTRT1, R3HDM4, RAB11A, RAB11FIP2, RAB14, RAB20, RAB22A, RAB2B, RABEP1, RAD51D, RALGAPA2, RALGPS1, RALGPS2, RANBP17, RANBP3, RAPGEF1, RAPGEF5, RASAL2, RASGRF1, RB1, RBL1, RBM15, RBM19, RBM33, RBM6, RBP3, RBPJ, RC3H1, RCC1L, RCOR1, RCOR3, RDX, REEP4, REL, RELN, RELT, REXO4, RFC2, RFC5, RFWD3, RFX4, RGMA, RGS12, RGS17, RGS8, RHOBTB3, RILPL2, RIMBP2, RIPOR2, RMND5B, RNF141, RNF144A, RNF157, RNF19A, RNF213, RNF38, RNPEPL1, RPAP2, RPL31, RPS21, RPS6KA2, RPS9, RSPO2, RTCA, RTN3, RUSC1, SACK1A, SACK1D, SAFB2, SAP30BP, SCARA3, SCARA5, SCARB1, SCARF1, SCD5, SCN2A, SCTR, SCUBE1, SCUBE2, SDK2, SDR42E2, SEC14L1, SEC14L5, SEC24D, SEC31A, SEMA5B, SEMA6D, SENP2, SERGEF, SERPINB5, SERPINE2, SESN3, SETD4, SETD5, SETX, SEZ6L2, SFRP5, SFTPD, SFXN5, SGMS2, SH3PXD2A, SH3PXD2B, SHANK1, SHC1, SHC4, SHOC1, SHROOM3, SIN3A, SKIL, SLAMF1, SLC10A7, SLC16A7, SLC20A2, SLC22A23, SLC22A3, SLC24A2, SLC25A38, SLC28A3, SLC29A4, SLC33A1, SLC35B4, SLC35F1, SLC36A1, SLC37A1, SLC37A2, SLC38A10, SLC39A11, SLC44A5, SLC4A2, SLC5A1, SLC6A4, SLC7A1, SLC7A14, SLC7A9, SLC8A2, SLC8A3, SLC9A4, SLC9B1, SLCO1C1, SLCO2B1, SLCO5A1, SLF1, SLIT1, SLIT3, SLX4IP, SLX9, SMAD6, SMARCA4, SMARCA5, SMTN, SMTNL2, SMYD2, SND1, SNRNP35, SNRNP70, SNRPC, SNTB1, SNTB2, SNX19, SNX29, SNX30, SNX31, SNX9, SOAT2, SORBS1, SOS2, SPACA1, SPAG17, SPAG5, SPAST, SPATA17, SPATA21, SPATA2L, SPC25, SPEF2, SPIDR, SPIRE2, SPMIP3, SPMIP9, SPOCD1, SPOCK3, SPON1, SPOPL, SPRY1, SPTAN1, SPTB, SPTLC3, SRA1, SRC, SRD5A1, SRFBP1, SRGAP2, SRRM2, SRSF4, SS18, SSBP2, SSX2IP, ST14, ST8SIA2, STAG3, STEAP3, STK35, STK38, STPG4, STRBP, STT3B, STXBP6, STYX, SUFU, SUGT1, SULF1, SUMF1, SUSD1, SVIL, SWAP70, SYDE1, SYN2, SYNGAP1, SYNJ2, SYNPR, SYT1, SYT14, SYT7, SYT9, SYTL3, SYVN1, SZT2, TACC1, TACC2, TADA3, TAF15, TAMM41, TAOK1, TAOK3, TARS3, TBC1D14, TBC1D16, TBC1D2, TBC1D22A, TBC1D22B, TBC1D30, TBC1D32, TBC1D5, TBC1D7, TBC1D9B, TBCD, TBX5, TC2N, TCEA1, TCERG1, TCF4, TCF7, TCF7L2, TCOF1, TCTN3, TEC, TECPR1, TELO2, TENM2, TENT2, TESC, TESK2, TESPA1, TET3, TEX10, TG, TGFBI, TGFBR3, TICAM2, TKT, TLK1, TLL2, TLN1, TM7SF3, TM9SF3, TMEM132B, TMEM154, TMEM165, TMEM202, TMEM273, TMEM38A, TMEM41A, TMOD1, TMPRSS15, TMPRSS7, TMPRSS9, TMTC4, TNFRSF19, TNFRSF1A, TNFSF13B, TNIP1, TNKS, TNN, TNNT1, TNNT2, TNPO3, TNR, TNS2, TOGARAM1, TOGARAM2, TOMM34, TP53, TPK1, TPP1, TRAPPC12, TRAPPC9, TRERF1, TRIM29, TRIM58, TRIM62, TRIM66, TRMO, TRMT10B, TRPC1, TRPM2, TSC2, TSC22D1, TSHZ2, TTBK2, TTC23L, TTC28, TTC39C, TTC9C, TTLL7, TTYH1, TUBGCP3, TULP2, TUT4, TUT7, TWIST2, TYK2, TYRO3, UBAP1, UBAP2, UBE2H, UBE2K, UBE2U, UBE2W, UBE2Z, UBE3C, UCHL3, UIMC1, UNC13C, UPK1B, URI1, USH1C, USP12, USP20, USP25, USP33, USP5, USP50, USP53, UTP20, UTP6, UVRAG, VAT1L, VAV2, VAV3, VDAC1, VLDLR, VPS13A, VPS13B, VPS13D, VPS53, VSNL1, WAC, WDCP, WDFY3, WDFY4, WDR24, WDR3, WDR35, WDR41, WDR45B, WDR46, WDR48, WDR7, WDR76, WDR91, WHRN, WIPF3, WIPI2, WNT2, WRN, WT1, WWC2, WWP1, WWTR1, XDH, XRCC1, XRCC4, XRCC5, XYLB, YBX1, YIPF7, ZBTB10, ZBTB11, ZBTB24, ZBTB41, ZBTB44, ZBTB48, ZC3H14, ZC3H3, ZC3H6, ZCCHC7, ZEB1, ZER1, ZFAND2A, ZFPM2, ZFYVE26, ZFYVE9, ZKSCAN5, ZMYM4, ZNF18, ZNF385D, ZNF445, ZNF451, ZNF527, ZNF566, ZNF583, ZNF598, ZNF609, ZNF667, ZNF713, ZNHIT3, ZW10, ZYG11B
Column: 41598_2017_10648_MOESM1_ESM.xls-Table_S5-Unnamed_7
Caption: pig genome (Sscrofa10.2), resulting in approximately 9.25 × 107 mapped reads per sample (Table **S1**)  Additional file 1

Genes (1559): AADACL4, AASS, ABCA13, ABCA4, ABCB11, ABCB8, ABCC1, ABCC2, ABCC5, ABCC8, ABCG1, ABL1, ABLIM1, ABLIM2, ABLIM3, ABRAXAS2, ABTB3, ACACA, ACADM, ACAT1, ACBD6, ACCS, ACOT7, ACOT8, ACOX3, ACP3, ACSF3, ACSM4, ACSM5, ACSS3, ACTL6B, ACTR1B, ACTR5, ACTR8, ACVR1B, ADAM12, ADAM19, ADAMTS14, ADAMTS16, ADAMTS20, ADAMTS4, ADAMTS8, ADAMTSL2, ADAMTSL4, ADAP2, ADCY1, ADCY5, ADCYAP1R1, ADGRD2, ADGRE2, ADGRF5, ADGRL1, AEBP1, AFAP1L1, AFAP1L2, AFDN, AFF1, AFF3, AGAP1, AGPAT4, AGXT2, AK5, AKNA, AKR1B1, ALDH1L2, ALDH7A1, ALG12, ALOX12, ALPK2, AMBN, AMBRA1, AMDHD1, AMFR, AMOTL1, ANAPC10, ANGPT4, ANGPTL1, ANGPTL5, ANK2, ANKFN1, ANKFY1, ANKMY1, ANKRD11, ANKRD13A, ANKRD13D, ANKRD44, ANKRD46, ANKRD54, ANKS1A, ANKS1B, ANO1, ANO10, ANTKMT, ANTXR1, AOPEP, AP1B1, AP2A1, AP2A2, AP3S2, APBA2, APBB1, APBB2, APIP, APLP2, APP, ARAP2, ARFGEF2, ARHGAP22, ARHGAP24, ARHGAP25, ARHGAP26, ARHGAP32, ARHGEF7, ARID3A, ARID4A, ARMC2, ARMC9, ARPP21, ARSG, ASB18, ASB4, ASCC3, ASPH, ASXL1, ATF7IP, ATG4C, ATM, ATP13A5, ATP1B2, ATP2C1, ATP6V1C1, ATP6V1D, ATP8A2, ATP9A, ATRN, ATRNL1, ATXN1, ATXN10, AUP1, AUTS2, AZI2, B4GALT6, BACH2, BAHCC1, BAIAP2L1, BANF2, BANK1, BANP, BAZ1B, BCAR1, BCAS1, BCL2L13, BCL6, BFAR, BHMT2, BICC1, BIRC6, BMP1, BMP5, BMP6, BNIP5, BPIFA3, BPIFC, BRAF, BRD4, BSPH1, BTBD10, BTBD9, BTC, BUD23, C10orf90, C19orf44, C1QA, C1QL1, C1orf141, C1orf21, C2, C2orf76, C2orf78, C3, C8A, CA6, CABLES1, CABLES2, CABP5, CABYR, CACFD1, CACHD1, CACNA1A, CACNA1D, CACNA1E, CACNA1I, CACNA1S, CACNA2D3, CACUL1, CADPS, CADPS2, CAMK1G, CAMK2D, CAMSAP1, CAMSAP2, CAPN9, CAPSL, CAPZB, CAT, CATSPERD, CBFA2T3, CC2D2A, CCDC146, CCDC150, CCDC198, CCDC30, CCDC34, CCDC38, CCDC57, CCDC6, CCDC77, CCDC80, CCDC81, CCDC83, CCDC88A, CCNI, CCNJL, CCNK, CD1D, CD1E, CD244, CD300LB, CD34, CD44, CD46, CD5, CD6, CD86, CDC14A, CDC42BPA, CDC42BPB, CDC42SE2, CDC73, CDH11, CDH4, CDH6, CDK10, CDK15, CDK2AP2, CDK5RAP2, CDK6, CDK8, CDKAL1, CDKL2, CDT1, CEACAM20, CELF2, CENPF, CENPP, CEP131, CEP170, CEP192, CEP295, CEP63, CEP89, CEPT1, CERS4, CERT1, CFAP20, CFAP299, CFAP57, CFAP91, CHAF1A, CHAF1B, CHCHD3, CHD2, CHD4, CHD7, CHIA, CHIC2, CHIT1, CHKA, CHLSN, CHMP4B, CHRAC1, CHRNB1, CHST11, CHST13, CHST15, CHTOP, CIB4, CISD2, CLASP2, CLCA2, CLDN19, CLDND2, CLEC12A, CLIP2, CLMN, CLPTM1, CLSTN2, CNGB1, CNNM2, CNTNAP2, CNTNAP5, CNTROB, COG2, COG7, COL12A1, COL14A1, COL18A1, COL19A1, COL27A1, COL5A1, COL6A3, COL9A1, COLEC11, COLGALT1, COMMD10, COPE, COPZ2, COQ4, COQ9, CORIN, CPA6, CPB2, CPEB2, CPEB3, CPED1, CPNE8, CRACDL, CRAT, CRB1, CREB5, CRISP2, CRISPLD2, CRY1, CRYBB2, CRYL1, CSGALNACT1, CSMD2, CSNK2A2, CSPP1, CSRP3, CST9L, CTBP2, CTIF, CTNNA1, CTNS, CTSA, CTU1, CUBN, CUL4A, CUX1, CYB5R3, CYLD, CYP26B1, CYP7A1, CYTH1, DACH1, DAO, DAPK2, DBH, DCAF10, DCAF7, DCDC2, DCDC2C, DCHS2, DCLK1, DCP1A, DCTN1, DCUN1D4, DDAH1, DDB1, DDX31, DENND1A, DENND2A, DENR, DEPDC1B, DEPDC5, DGKD, DGKH, DGKZ, DIS3L2, DIXDC1, DLEC1, DMBT1, DNAAF11, DNAH11, DNAJC10, DNAJC13, DNAJC7, DOCK3, DOCK5, DOCK8, DOCK9, DOP1A, DOP1B, DPP6, DPP8, DPY19L4, DPYD, DPYS, DPYSL5, DRAM1, DRC7, DRC8, DROSHA, DSCAM, DSCAML1, DST, DTNB, DTNBP1, DTX1, DTX4, DUSP10, DYNC1I1, DYSF, DZANK1, DZIP3, EBF1, EBI3, ECEL1, EDEM3, EDRF1, EEIG1, EFCAB11, EGFLAM, EGLN3, EHD4, EI24, EIF2D, EIF3H, EIF3I, EIF4G1, EIF4H, EIPR1, ELAC2, ELF1, ELFN1, ELMO1, ELMO2, ELOVL7, ENOX1, ENPEP, ENPP2, ENPP6, ENTPD4, EPB41, EPB41L1, EPB41L2, EPHB3, EPHB6, EPS15, EPS15L1, EPYC, ERAP1, ERCC4, ERCC6L2, ERCC8, ERGIC1, ERLIN2, ESRRB, ESRRG, ETV6, ETV7, EXD3, EXOC2, EXOC5, EXOC7, EXT1, EXTL3, EYA2, F11R, FAAP100, FADS2, FAM114A1, FAM117B, FAM120A, FAM135B, FAM13B, FAM162A, FAM178B, FAM184B, FAM193A, FAM193B, FAM222A, FAM3C, FAM76B, FAM91A1, FANCA, FAR1, FARP2, FAS, FASN, FAT1, FAT3, FBH1, FBLN1, FBRSL1, FBXO11, FBXO38, FBXO42, FBXO43, FCHSD2, FCRL3, FGD4, FGF14, FGF3, FGFR2, FGGY, FHIP1B, FHIP2B, FILIP1, FLACC1, FLOT1, FLT3, FMNL2, FMO4, FN3KRP, FNDC7, FOXK1, FOXK2, FOXN3, FOXO1, FOXP1, FRAS1, FREM2, FRMD4A, FRMD4B, FRMPD1, FRMPD2, FRYL, FUZ, FXR1, FYN, FZD4, GAB1, GABRP, GAD2, GAK, GAL3ST1, GALNT10, GALNT11, GALNT18, GALNT2, GALNT5, GALNT8, GAREM2, GARRE1, GATA4, GATAD1, GCLC, GDAP2, GEMIN5, GFM2, GFRA1, GFRA3, GIPC2, GLG1, GLI3, GLIPR1L2, GLRX5, GLS, GLT1D1, GMDS, GNA12, GNAS, GOLGA4, GOLGB1, GPA33, GPR158, GPR83, GPRC5B, GRAMD1A, GRB10, GRB2, GREB1, GREB1L, GRHL3, GRIA1, GRID1, GRID2, GRIK2, GRIK5, GRIP1, GRK5, GRK7, GRM7, GRM8, GSDMC, GSK3B, GTF3C1, GTF3C5, GTSE1, GTSF1L, GUCY1A2, GUSB, H3-3B, HACE1, HACL2, HADHA, HAL, HAT1, HBZ, HDAC4, HERC3, HEY2, HGSNAT, HHIP, HHIPL1, HINT3, HIPK2, HIRA, HJV, HK1, HLCS, HLTF, HLX, HMCES, HMGCLL1, HMGCS2, HMGXB3, HMOX2, HOMER2, HOXB3, HROB, HSD17B3, HSF5, HSPA12B, HTRA3, HTT, HUNK, IARS1, IARS2, ICAM1, ICE1, IDO1, IFIT1, IFT122, IFT140, IFT56, IGF1R, IGF2BP1, IGF2BP2, IGF2R, IGHMBP2, IGSF11, IL12B, IL15, IL16, IL17F, IL17RA, IL20RA, IL33, IL4R, ILRUN, INA, INO80D, INPP5A, INPP5D, INSIG1, INSYN1, INTS13, INTS4, INTS7, INTS8, INVS, IPO7, IQCB1, IQGAP3, ISLR, ISM2, ITGA9, ITGB6, ITGBL1, JAG1, JAKMIP1, JAKMIP3, JARID2, JCAD, JMY, JPH3, KALRN, KASH5, KAT5, KCNB1, KCNH6, KCNJ10, KCNK1, KCNN2, KCNQ5, KCNV2, KCTD1, KCTD20, KDM2A, KDM5A, KDM7A, KIAA0753, KIAA1549, KIAA1549L, KIF1A, KIF1B, KIF21A, KIF21B, KIF24, KIF26B, KIF5C, KIFC3, KIRREL1, KITLG, KLHL14, KLHL20, KMO, KMT2D, KRIT1, KRT10, KRT14, KRTCAP2, KSR2, KYAT3, LAMB3, LAMC1, LAMTOR3, LARP4, LARS1, LARS2, LCN10, LCN2, LCORL, LDLRAD3, LEMD1, LENG8, LETM1, LGMN, LHFPL5, LHX2, LIFR, LIN7A, LIPA, LIX1L, LMAN1, LMLN, LMO1, LMOD3, LMTK1, LMTK2, LMTK3, LNX1, LPCAT1, LPCAT2, LRCH1, LRCH3, LRFN2, LRIG1, LRP1, LRP3, LRP4, LRP6, LRP8, LRRC20, LRRC63, LRRC75A, LRRCC1, LRRFIP1, LRRIQ3, LRRIQ4, LRSAM1, LSG1, LTA4H, LTBP2, LTF, LUC7L, LYPD8, LZTS2, MACC1, MACF1, MACROD1, MACROH2A1, MAD1L1, MAML3, MAN1A1, MAN1A2, MAN2A1, MAP1B, MAP2, MAP3K21, MAP3K5, MAP7D1, MAPDA, MAPK10, MAPK14, MAPK4, MAPK8IP1, MAPK8IP3, MAPK9, MAPKAP1, MARCHF6, MARCHF7, MAST2, MBNL2, MCM4, MCMBP, MCMDC2, MCOLN1, MDGA1, MDGA2, MEGF10, MELK, MEP1B, MESD, METAP1, METTL24, MFSD11, MGMT, MGRN1, MIA3, MIB1, MICU1, MIDEAS, MIER3, MIMS2, MINDY3, MINK1, MIP, MIPEP, MKNK1, MLH3, MLLT10, MLLT3, MMAA, MMP15, MND1, MNDA, MOBP, MOGAT1, MOXD1, MPHOSPH8, MPO, MPP7, MPZL1, MRC1, MRC2, MRE11, MROH2B, MRPL42, MRPL49, MRPS28, MRS2, MSH2, MSH3, MSH4, MSI2, MT3, MTCL2, MTF2, MTMR10, MTMR2, MTOR, MTREX, MTTP, MTX2, MUC16, MUSK, MUTYH, MX1, MYCBP2, MYH7B, MYMK, MYO10, MYO18A, MYO18B, MYO1B, MYO1F, MYO1H, MYO6, MYO7A, MYO9A, MYOF, MYOM1, MYOT, MYOZ1, MYT1L, N4BP2, NAAA, NARF, NAT9, NBAS, NCAM1, NCBP1, NCKAP5L, NCOA1, NCOR2, NDUFAF7, NEBL, NECAB3, NECTIN1, NECTIN2, NEIL1, NEK1, NEK2, NEK9, NELFA, NF1, NFAT5, NFATC1, NFATC2, NFATC4, NFIA, NFIB, NFIL3, NFX1, NFXL1, NGFR, NHEJ1, NHSL3, NIBAN1, NIN, NINL, NIPAL2, NLGN2, NLRC3, NLRC4, NME6, NMT2, NOL8, NOS1, NPAS2, NPAS3, NPAT, NPHP1, NPRL3, NR5A1, NRXN2, NSD2, NSL1, NTMT2, NUB1, NUDT5, NUP107, NUP210, NUP214, OAF, OAS2, OAT, OLFM2, OLFML2A, OPA1, OPRK1, OR52K1, OR6C6, OSBPL10, OSBPL1A, OSBPL3, OTOGL, OTUD6B, OXCT1, PAAF1, PACC1, PACRGL, PACS1, PACSIN1, PAK2, PAK4, PALS2, PAM, PAN3, PAPPA, PAPPA2, PARD3, PARD3B, PARN, PARP8, PARPBP, PARVB, PASK, PAX2, PAX4, PAX5, PCM1, PCMT1, PCNX4, PCYOX1L, PDE4DIP, PDE5A, PDE6A, PDGFRB, PDHB, PDIA5, PDILT, PDLIM5, PDSS1, PDZD2, PDZD7, PDZRN4, PEBP4, PELI2, PEX11G, PEX14, PEX6, PEX7, PFKFB4, PGAP1, PGM2L1, PHACTR2, PHC3, PHF10, PHF14, PHF20L1, PHF21B, PHKB, PI4K2A, PIANP, PIGL, PIGN, PIK3CB, PIP4K2A, PITPNM1, PKD1, PKIA, PKP4, PLA2G4A, PLA2R1, PLAAT5, PLAT, PLAU, PLCH1, PLD1, PLOD2, PLPP1, PLPP4, PLPPR5, PLS1, PMS2, PNKP, POC1B, POGZ, POLD1, POLR3B, POPDC2, PPIH, PPL, PPP1R12A, PPP1R12C, PPP1R16B, PPP1R21, PPP1R42, PPP2R5C, PPRC1, PPTC7, PRCC, PRDM10, PRDM15, PRDM16, PREX2, PRIM2, PRKAA2, PRKACA, PRKCA, PRKCE, PRKCH, PRKCQ, PRKCSH, PRKCZ, PRKD3, PRKG1, PRKG2, PRKN, PRODH2, PROSER2, PRR14L, PRR5, PRR5L, PRSS12, PRSS8, PRUNE2, PSD2, PSMB7, PSMD1, PSPH, PSTPIP1, PTCH1, PTDSS1, PTGER3, PTPN13, PTPN18, PTPN9, PTPRJ, PTPRK, PTPRM, PUM2, PXDN, QTGAL, QTRT1, R3HDM4, RAB11A, RAB11FIP2, RAB14, RAB20, RAB22A, RAB2B, RABEP1, RAD51D, RALGAPA2, RALGAPB, RALGPS1, RALGPS2, RANBP17, RANBP3, RAPGEF1, RAPGEF5, RASAL2, RASGRF1, RB1, RBL1, RBM15, RBM19, RBM33, RBM6, RBP3, RBPJ, RC3H1, RCC1L, RCOR1, RCOR3, RDX, REEP4, REL, RELN, RELT, REV3L, REXO4, RFC2, RFC5, RFWD3, RFX4, RGMA, RGS12, RGS17, RGS8, RHOBTB3, RILPL2, RIMBP2, RIPOR2, RMND5B, RNF141, RNF144A, RNF157, RNF19A, RNF213, RNF38, RNPEPL1, RPAP2, RPL31, RPS21, RPS6KA2, RPS9, RPTOR, RSPO2, RTCA, RTN3, RUNX2, RUSC1, SACK1A, SACK1D, SAFB2, SAP30BP, SAXO6, SCARA3, SCARA5, SCARB1, SCARF1, SCD5, SCTR, SCUBE1, SCUBE2, SDCCAG8, SDK2, SDR42E2, SEC14L1, SEC14L5, SEC24D, SEC31A, SEMA5B, SEMA6D, SENP2, SERAC1, SERGEF, SERPINB5, SERPINE2, SESN3, SETD4, SETD5, SETX, SEZ6L2, SFRP5, SFTPD, SFXN5, SGMS2, SH3PXD2A, SH3PXD2B, SHANK1, SHANK2, SHC1, SHC4, SHISA6, SHOC1, SHROOM3, SIN3A, SIPA1L3, SKIL, SLAMF1, SLC10A7, SLC12A6, SLC16A7, SLC20A2, SLC22A23, SLC22A3, SLC24A2, SLC25A38, SLC28A3, SLC29A4, SLC33A1, SLC35B4, SLC35F1, SLC36A1, SLC37A1, SLC37A2, SLC38A10, SLC39A11, SLC44A5, SLC4A2, SLC5A1, SLC6A4, SLC71A1, SLC7A1, SLC7A14, SLC7A9, SLC8A2, SLC8A3, SLC9A2, SLC9A4, SLC9A9, SLC9B1, SLCO1C1, SLCO2B1, SLCO5A1, SLF1, SLIT1, SLIT3, SLX4IP, SLX9, SMAD6, SMARCA4, SMARCA5, SMARCC1, SMC1B, SMTN, SMTNL2, SMYD2, SND1, SNRNP35, SNRNP70, SNRPC, SNTB1, SNTB2, SNX19, SNX29, SNX30, SNX31, SNX9, SOAT2, SORBS1, SOS2, SPACA1, SPAG1, SPAG17, SPAST, SPATA17, SPATA21, SPATA2L, SPC25, SPEF2, SPIDR, SPIRE2, SPMIP3, SPMIP9, SPOCD1, SPOCK3, SPON1, SPOPL, SPRY1, SPTAN1, SPTB, SPTLC3, SRA1, SRC, SRD5A1, SRFBP1, SRGAP2, SRRM2, SRSF4, SS18, SSBP2, SSX2IP, ST14, ST8SIA2, STAB2, STAG3, STEAP3, STK35, STK38, STPG4, STRBP, STT3B, STXBP6, STYX, SUFU, SUGT1, SULF1, SUMF1, SUPT3H, SUSD1, SUSD4, SVIL, SWAP70, SYDE1, SYN2, SYNGAP1, SYNJ2, SYNPR, SYT1, SYT14, SYT17, SYT7, SYT9, SYTL3, SYVN1, SZT2, TACC1, TACC2, TADA3, TAF15, TAMM41, TAOK1, TAOK3, TARS3, TBC1D14, TBC1D16, TBC1D2, TBC1D22A, TBC1D22B, TBC1D30, TBC1D32, TBC1D5, TBC1D9B, TBCD, TBCK, TBX5, TC2N, TCEA1, TCERG1, TCF4, TCF7, TCF7L2, TCOF1, TCTN3, TEC, TECPR1, TELO2, TENM2, TENT2, TESC, TESK2, TESPA1, TET3, TEX10, TG, TGFBI, TGFBR3, TICAM2, TKT, TLK1, TLL2, TLN1, TLN2, TM7SF3, TM9SF3, TMEM132B, TMEM154, TMEM165, TMEM202, TMEM273, TMEM38A, TMEM41A, TMOD1, TMPRSS15, TMPRSS7, TMPRSS9, TMTC4, TNFRSF19, TNFRSF1A, TNFSF13B, TNIP1, TNKS, TNN, TNNT1, TNNT2, TNPO3, TNR, TNS2, TOGARAM1, TOGARAM2, TOMM34, TP53, TPK1, TPP1, TRAPPC12, TRAPPC8, TRAPPC9, TRERF1, TRIM2, TRIM29, TRIM37, TRIM58, TRIM62, TRIM66, TRIO, TRMO, TRMT10B, TRNAU1AP, TRPC1, TRPC7, TRPM8, TRUB2, TSC2, TSC22D1, TSHZ2, TTBK2, TTC23L, TTC28, TTC39C, TTC7B, TTC9C, TTLL7, TTYH1, TUBGCP3, TULP2, TUT4, TUT7, TWIST2, TXNDC16, TYK2, TYRO3, UBAP1, UBAP2, UBE2H, UBE2K, UBE2U, UBE2Z, UBE3C, UBE4B, UBR2, UCHL3, UIMC1, ULK4, UNC13C, UNC93A, UPK1B, URI1, USH1C, USP12, USP13, USP20, USP25, USP33, USP5, USP50, USP53, UTP20, UTP25, UTP6, UVRAG, VAT1L, VAV2, VAV3, VDAC1, VLDLR, VPS13A, VPS13B, VPS13D, VPS53, VSNL1, VWA8, WAC, WDCP, WDFY3, WDFY4, WDR24, WDR3, WDR35, WDR41, WDR43, WDR45B, WDR46, WDR48, WDR59, WDR7, WDR76, WDR91, WHRN, WIF1, WIPF3, WIPI2, WNT2, WRN, WT1, WWC2, WWP1, WWTR1, XDH, XRCC1, XRCC4, XRCC5, XYLB, XYLT1, YBX1, YIPF7, ZBTB10, ZBTB11, ZBTB24, ZBTB41, ZBTB44, ZBTB48, ZC3H14, ZC3H3, ZC3H6, ZCCHC7, ZEB1, ZER1, ZFAND2A, ZFPM2, ZFYVE26, ZFYVE9, ZKSCAN5, ZMIZ1, ZMYM4, ZNF18, ZNF385D, ZNF445, ZNF451, ZNF527, ZNF566, ZNF583, ZNF598, ZNF609, ZNF667, ZNF713, ZNF821, ZNHIT3, ZSWIM5, ZW10, ZYG11B
Column: 41598_2017_10648_MOESM1_ESM.xls-Table_S5-Unnamed_8
Caption: pig genome (Sscrofa10.2), resulting in approximately 9.25 × 107 mapped reads per sample (Table **S1**)  Additional file 1

Paper: PMC5575306 (part 1 of 2)
